Paper: PMC8167527
Source: Rummagene, which extracts columns of genes from supplementary tables. Genes are given as human symbols even where the study used another organism, and not in the table's order.

Column: Vetworld-14-1028.nxml--Unnamed_0
Caption: in BM-MNCs, BM-MSCs, and AT-MSCs were similar to those of growth factors (Figure-3 and **Table-4**)  Interleukins expression on canine BM-MNC, BM-MSC, and AD-MSCIL-1aIL-1bIL-4IL-6IL-10IL-11IL-17ATNF-α
Genes (5): IL6, IL11, IL17A, IL4, IL10
